Paper: PMC12810343
Gene lists read by software from the paper's tables and supplementary files (Rummagene). Names were converted to human gene symbols, whatever the organism studied; row order is not kept.

Column: mmc1.docx-0-Gene
Genes (14): CLDN1, GAPDH, GPX1, GPX3, IL4, OCLN, SLC19A2, SLC27A1, SLC27A4, SOD1, SOD2, TBP, TLR4, TRPV6
